Paper: PMC9852553
Source: Rummagene, which extracts columns of genes from supplementary tables. Genes are given as human symbols even where the study used another organism, and not in the table's order.

Column: 41698_2023_Article_346.nxml--Hazard_ratios_associated_with_gene_mutations
Caption: Results from this model are presented in Table **2**  Statistically significant hazard ratios associated with mutations in each gene, confidence intervals, p-values, sample sizes, and median survival in daysMutated geneTP53PIK3CANRASATMKIT
Genes (5): ATM, PIK3CA, TP53, KIT, NRAS
